Source: Rummagene, which extracts columns of genes from supplementary tables. Genes are given as human symbols even where the study used another organism, and not in the table's order.

Genes (12): C12orf57, C2, C3, C4A, C5, C6, C7, C9, H1-1, H1-2, H1-5, HMX1
Column: e-68-o3340.pdf-1-Unnamed_0

Paper: PMC3588942
